Source: Rummagene, which extracts columns of genes from supplementary tables. Genes are given as human symbols even where the study used another organism, and not in the table's order.

Genes (64): AFAP1 ARHGAP15 ATP1B3 BIRC2 C1QL4 CARMIL1 CDC123 CDIP1 CDK1 CENPB CHIC2 CNBD2 CUBN DNAJB6 DTX3 EMP1 FANCE FAS FAT1 FGFR1 FIG4 GBA2 GHSR H2AZ2 HEY1 HMCN1 HMMR HP IK IP6K1 JADE1 JRKL KLHL20 KY LIPF LRRC74B MALRD1 MANF MCM6 MRC1 NARS2 PAM16 PAQR3 PCDH9 PHYH PLK4 POLR1D RHAG SIAE SRRM2 SUGT1 TCHHL1 TDRD12 TEX261 TMX3 TPR TPTE2 TRA2B TRIM55 UBA2 UBXN1 UNC13C VPS4A ZNF862
Column: mmc1.docx-2-Abbr

Paper: PMC10939072
